Source: Rummagene, which extracts columns of genes from supplementary tables. Genes are given as human symbols even where the study used another organism, and not in the table's order.

Genes (10): ALB APOE CTNNB1 IL1B IL6 INS PPARG TNF TP53 VEGFA
Column: ECAM2022-8032036.nxml--Gene_symbol
Caption: key protein targets were obtained from the RCSB Protein Data Bank (PDB) and AlphaFold (**Table 1**)  Candidate targets for molecular dockingINSALBIL6TNFTP53IL1BVEGFAAPOEPPARGCTNNB1

Paper: PMC9078761
